Gene lists read by software from the paper's tables and supplementary files (Rummagene). Names were converted to human gene symbols, whatever the organism studied; row order is not kept.

Genes (99): FASLG, GZMK, IL12RB1, CTLA4, IL18BP, ADCY7, TOGARAM2, HCLS1, FMNL1, APOBEC3H, IKZF1, CYTH4, BCL2L14, GPR171, CRTAM, GPR174, GAB3, GPSM3, CIITA, BIN2, GZMA, CHFR, IFNG, CD8A, DEF6, CD72, CST7, DGKA, CCR5, PCED1B, CALHM6, CD48, APOBEC3G, CD6, FGD2, BTLA, GRK2, IL16, CD27, GBP5, FERMT3, CD244, IL2RB, CRLF3, FAM78A, GPR18, CORO1A, HEATR9, CD38, ARHGAP45, BTN3A1, GFI1, GMIP, HLA-DOB, FCRL3, SEPTIN6, FNBP1, CD96, ARHGAP30, CD3D, GTSF1L, GRAP2, CD247, GPR132, ARHGEF1, EVI2B, CNTRL, CD37, DTHD1, CCDC88B, IL10RA, FOXP3, CD3E, CD69, GBP2, CXorf65, C5orf58, CD80, CXCL13, CCL5, ARHGAP9, DUSP2, CD2, ICOS, HSF5, CD5, ACAP1, CXCR6, CLEC2D, RTP5, AKNA, CD8B, CXCR3, BATF, APOBEC3D, BCL11B, C16orf54, ABCA7, SEPTIN1
Column: 12935_2020_1603_MOESM1_ESM.docx-0-genes
Caption: KEGG and GO analysis based on 200 CTLA4 related protein coding genes (Additional file **1**)  Additional file 1: Table S1. CTLA4-related protein coding genes by correlation analysis. Table S2. Comparison of CIBERSORT immune cell fractions

Genes (97): PDCD1, MICAL1, RGS1, SLA2, VAV1, SNX20, SASH3, KIF21B, ITGAL, IRF1, SLA, LILRB2, SH3BP1, SIT1, IL2RG, WAS, PSTPIP1, SH2D1A, P2RY10, LIMD2, TBC1D10C, LPXN, SLAMF6, PIK3CD, TIGIT, SLFN12L, PLCB2, TTC24, SLAMF7, SCML4, TAP1, CARMIL2, LCP2, VAMP1, KLHL6, RASAL3, NOD2, PTPN22, MYO1F, LILRB1, PYHIN1, PATL2, MAP4K1, SIRPG, TRAF3IP3, TMC8, WIPF1, SLC25A53, NKG7, PTPRCAP, TTC16, TSPAN32, SLAMF1, ZAP70, UBA7, LY9, PARVG, RHOH, ST8SIA1, PTPN7, LCK, ZBED2, TRAF1, SMIM43, NELL2, PARP15, JAK3, KLRK1, TTN, SIDT1, ZNF831, TRAF5, PTPRC, NLRC5, SAMD3, PVRIG, SP140, NLRC3, PPM1M, UBASH3A, RASSF5, LTA, ZNF80, RAC2, TRAT1, JAKMIP1, ITK, RIPK3, SPN, ZNF101, LAG3, STAT4, SH2D2A, PTPN6, LYST, ZBTB32, THEMIS
Column: 12935_2020_1603_MOESM1_ESM.docx-0-genes_1

Paper: PMC7590466
